Gene lists read by software from the paper's tables and supplementary files (Rummagene). Names were converted to human gene symbols, whatever the organism studied; row order is not kept.

Genes (21): AQP7 ARAF CA2 CA5A CA8 CBL EGFR KCNA6 KCNAB1 MAP2K6 NHP2 SLC26A3 SLC26A5 SLC26A6 SLC4A4 SLC9A1 SLC9A5 SLC9A6 SLC9A7 SLC9A8 TPK1
Column: pone.0059703.s001.xls-Sheet1-Gene
Caption: tissues of Amur ide. Thirty-one (91.2%) contigs were successfully amplified with the expected length (**Table S1**)  Validation of assembled contigs by PCR. (XLS)  Click here for additional data file

Paper: PMC3613414
